Paper: PMC12643924 (part 2 of 2)
Gene lists read by software from the paper's tables and supplementary files (Rummagene). Names were converted to human gene symbols, whatever the organism studied; row order is not kept.

Column: 41590_2025_2323_MOESM11_ESM.xlsx-Fig7A-DEGs_between_SU_and_DS_participants_at_week_104_in_pr_Treg_cells
Genes (285): ADA, ADGRE1, AIM2, ANXA5, APOBEC3G, ARL4C, ATF6B, AURKB, B3GAT1, BACH2, BAX, BCL11B, BCL2, BCL2A1, BCL6, BIN2, BIRC3, BLK, BTG1, BTLA, CASP3, CASP5, CBLB, CCL17, CCL2, CCL20, CCL4, CCL5, CCNB1, CCND2, CCR1, CCR2, CCR4, CCR5, CCR7, CCR8, CCR9, CD14, CD1C, CD200, CD24, CD244, CD247, CD27, CD274, CD28, CD300A, CD33, CD37, CD38, CD3D, CD3E, CD3G, CD4, CD40, CD40LG, CD44, CD48, CD5, CD52, CD6, CD63, CD69, CD7, CD70, CD72, CD74, CD79B, CD80, CD9, CHI3L2, CLC, CLEC10A, CLEC2D, CNOT2, CSF2, CST7, CTLA4, CTSD, CTSW, CX3CR1, CXCL10, CXCL11, CXCL13, CXCL3, CXCL5, CXCL9, CXCR1, CXCR3, CXCR4, CXCR5, CXCR6, DOCK8, DPP4, DUSP1, DUSP2, DUSP4, EBF1, EGR1, EGR3, ENTPD1, EOMES, F5, FAS, FASLG, FBXO22, FCER1G, FCER2, FOSB, FOSL1, FOXO1, FOXO3, FOXP1, FOXP3, FTH1, FUT4, FYB1, FYN, GAB2, GAPDH, GATA3, GIMAP2, GIMAP5, GNAI2, GNLY, GPR15, GZMA, GZMB, GZMH, GZMK, HAVCR2, HMGB2, ICAM1, ICOS, IER3, IER5, IFITM2, IFITM3, IFNG, IFNGR1, IGBP1, IKZF1, IKZF2, IL12A, IL12RB1, IL12RB2, IL13, IL15, IL15RA, IL18, IL18R1, IL18RAP, IL1B, IL1R2, IL1RN, IL2, IL22, IL23R, IL2RA, IL2RB, IL3, IL31, IL32, IL33R, IL3RA, IL4, IL4R, IL6, IL6R, IL7R, IRF4, IRF8, ITGA2, ITGA4, ITGAE, ITGAM, ITGAX, ITGB2, ITGB7, ITK, JUN, JUNB, KDELR1, KIR2DL1, KLRB1, KLRC3, KLRK1, LAG3, LAIR2, LAMP1, LAMP3, LAP3, LAT, LAT2, LCK, LEF1, LGALS1, LGALS3, LGALS9, LIF, LIPA, LRRC32, LTA, LTB, LYN, MCM2, MCM4, MYC, MYO18A, MZB1, NAMPT, NCAM1, NCOR2, NCR3, NIBAN3, NINJ2, NKG7, NT5E, OAS1, PASK, PCLAF, PCNA, PDIA4, PDIA6, PIK3AP1, PIK3IP1, POU2AF1, PRF1, PSEN1, PTPRC, PTTG2, PYCR1, QPCT, RGS1, RIPOR2, RORA, RORC, RPN2, RUNX3, S100A10, SELL, SELPLG, SEMA7A, SLAMF1, SPOCK2, STAT1, STAT3, STAT4, STAT5A, STAT6, TBX21, TCF7, TGFB1, THBS1, TIGIT, TLR2, TLR7, TMEM97, TNF, TNFRSF18, TNFRSF1B, TNFRSF25, TNFRSF4, TNFRSF8, TNFRSF9, TNFSF10, TNFSF13, TNFSF13B, TNFSF14, TNFSF8, TRAT1, TRIB2, TSPAN32, TXK, TYMS, VEGFA, VPS28, VSIG4, VSIR, XBP1, XCL1, YBX3, ZAP70, ZBED2, ZNF683

Column: 41590_2025_2323_MOESM11_ESM.xlsx-Fig7A-DEGs_between_SU_and_DS_participants_at_week_117_in_pr_Treg_cells
Genes (303): ADA, ADGRE1, AIM2, ANXA5, AOC3, APOBEC3G, ARL4C, ATF6B, AURKB, B3GAT1, BACH2, BAX, BCL11B, BCL2, BCL2A1, BCL6, BIN2, BIRC3, BLK, BTG1, BTLA, CASP3, CASP5, CBLB, CCL17, CCL2, CCL20, CCL4, CCL5, CCNB1, CCND2, CCR1, CCR10, CCR2, CCR4, CCR5, CCR7, CCR8, CCR9, CD14, CD1A, CD1C, CD200, CD24, CD244, CD247, CD27, CD274, CD28, CD300A, CD33, CD37, CD38, CD3D, CD3E, CD3G, CD4, CD40, CD40LG, CD44, CD48, CD5, CD52, CD6, CD63, CD69, CD7, CD70, CD72, CD74, CD79A, CD79B, CD80, CD8A, CD9, CHI3L2, CLC, CLEC10A, CLEC2D, CMTM2, CNOT2, CSF2, CSF3, CST7, CTLA4, CTSD, CTSW, CX3CR1, CXCL10, CXCL11, CXCL13, CXCL3, CXCL5, CXCL9, CXCR1, CXCR3, CXCR4, CXCR5, CXCR6, DOCK8, DPP4, DUSP1, DUSP2, DUSP4, EBF1, EGR1, EGR3, ENTPD1, EPX, F5, FAS, FASLG, FBXO22, FCER1G, FCER2, FOSB, FOSL1, FOXO1, FOXO3, FOXP1, FOXP3, FTH1, FUT4, FYB1, FYN, GAB2, GAPDH, GATA3, GIMAP2, GIMAP5, GNAI2, GNLY, GZMA, GZMB, GZMH, GZMK, HAVCR2, HMGB2, ICAM1, ICOS, IER3, IER5, IFITM2, IFITM3, IFNG, IFNGR1, IGBP1, IKZF1, IKZF2, IL12A, IL12RB1, IL12RB2, IL13, IL15, IL15RA, IL18, IL18R1, IL18RAP, IL1B, IL1R2, IL1RN, IL2, IL22, IL23R, IL2RA, IL2RB, IL3, IL31, IL32, IL33R, IL3RA, IL4, IL4R, IL5, IL6, IL6R, IL7R, IRF4, IRF8, ITGA2, ITGA4, ITGAE, ITGAM, ITGAX, ITGB2, ITGB7, ITK, JUN, JUNB, KDELR1, KIR2DL1, KLRB1, KLRC3, KLRG1, KLRK1, LAG3, LAIR2, LAMP1, LAMP3, LAP3, LAT, LAT2, LCK, LEF1, LGALS1, LGALS3, LGALS9, LIF, LIPA, LRRC32, LTA, LTB, LYN, MCM2, MCM4, MMP12, MS4A1, MYC, MYO18A, MZB1, NAMPT, NCAM1, NCOR2, NCR3, NIBAN3, NINJ2, NKG7, NT5E, OAS1, PASK, PCLAF, PCNA, PDCD1, PDIA4, PDIA6, PIK3AP1, PIK3IP1, POU2AF1, PRF1, PSEN1, PTPRC, PTTG2, PYCR1, QPCT, RGS1, RIPOR2, RORA, RORC, RPN2, RUNX3, S100A10, SELL, SELPLG, SEMA7A, SLAMF1, SPOCK2, SPP1, STAT1, STAT3, STAT4, STAT5A, STAT6, TBX21, TCF7, TGFB1, TGFBI, THBS1, TIGIT, TLR2, TLR7, TLR9, TMEM97, TNF, TNFRSF18, TNFRSF1B, TNFRSF25, TNFRSF4, TNFRSF8, TNFRSF9, TNFSF10, TNFSF13, TNFSF13B, TNFSF14, TNFSF8, TOP2A, TRAT1, TREM1, TRIB2, TSPAN32, TXK, TYMS, VEGFA, VPREB3, VPS28, VSIG4, VSIR, XBP1, XCL1, YBX3, ZAP70, ZBED2, ZBTB16, ZNF683

Column: 41590_2025_2323_MOESM11_ESM.xlsx-Fig7I-Unnamed_0
Genes (137): ADGRE1, AIM2, ANXA5, APOBEC3G, ARL4C, BCL2A1, BIN2, BIRC3, BTG1, CASP3, CASP5, CCL20, CCND2, CCR2, CCR4, CCR5, CCR7, CCR8, CD247, CD27, CD37, CD3D, CD3E, CD3G, CD4, CD44, CD48, CD5, CD52, CD6, CD63, CD69, CD7, CD70, CD74, CD79B, CSF2, CST7, CTLA4, CX3CR1, CXCL10, CXCR3, CXCR4, DPP4, DUSP1, DUSP2, DUSP4, EGR1, EGR3, ENTPD1, F5, FAS, FOSB, FOSL1, FOXP3, FYN, GAPDH, GNAI2, GZMA, HMGB2, ICAM1, ICOS, IFITM2, IFITM3, IFNG, IL12RB2, IL15RA, IL1R2, IL1RN, IL22, IL23R, IL2RA, IL2RB, IL3, IL32, IL3RA, IL4R, IRF4, IRF8, ITGB2, ITGB7, ITK, JUN, JUNB, KDELR1, LAG3, LAMP1, LAMP3, LAP3, LAT, LCK, LGALS1, LGALS3, LGALS9, LIF, LRRC32, LTA, LTB, MYC, MZB1, NAMPT, NCOR2, OAS1, PCNA, PDIA4, PDIA6, PTPRC, PTTG2, PYCR1, QPCT, RGS1, RPN2, RUNX3, S100A10, SELPLG, SLAMF1, SPOCK2, STAT1, STAT3, STAT5A, STAT6, TBX21, TGFB1, TIGIT, TNF, TNFRSF18, TNFRSF1B, TNFRSF25, TNFRSF4, TNFRSF8, TNFSF10, TNFSF13, TSPAN32, VEGFA, VPS28, VSIR, XBP1

Column: 41590_2025_2323_MOESM15_ESM.xlsx-ED_Fig5E-Gene
Genes (223): ADA, ADGRE1, AIM2, ANXA5, APOBEC3G, ARL4C, ATF6B, B3GAT1, BACH2, BCL2, BCL2A1, BCL6, BIN2, BIRC3, BLK, BTG1, CASP3, CASP5, CCL17, CCL20, CCL4, CCL5, CCND2, CCR1, CCR2, CCR4, CCR5, CCR7, CCR8, CD14, CD200, CD244, CD247, CD27, CD274, CD28, CD300A, CD33, CD37, CD3D, CD3E, CD3G, CD4, CD40LG, CD44, CD48, CD5, CD52, CD6, CD63, CD69, CD7, CD70, CD72, CD74, CD79B, CD80, CD9, CHI3L2, CLEC10A, CNOT2, CSF2, CST7, CTLA4, CTSD, CTSW, CX3CR1, CXCL10, CXCL3, CXCL9, CXCR3, CXCR4, CXCR5, CXCR6, DOCK8, DPP4, DUSP1, DUSP2, DUSP4, EGR1, EGR3, ENTPD1, EPX, F5, FAS, FOSB, FOSL1, FOXP3, FYN, GAPDH, GATA3, GIMAP5, GNAI2, GNLY, GZMA, GZMB, GZMH, HAVCR2, HMGB2, ICAM1, ICOS, IER3, IFITM2, IFITM3, IFNG, IGBP1, IKZF1, IKZF2, IL12RB1, IL12RB2, IL15, IL15RA, IL18, IL18R1, IL18RAP, IL1B, IL1R2, IL1RN, IL2, IL22, IL23R, IL2RA, IL2RB, IL3, IL32, IL33R, IL3RA, IL4R, IL6, IRF4, IRF8, ITGAX, ITGB2, ITGB7, ITK, JUN, JUNB, KDELR1, KIR2DL1, KLRB1, LAG3, LAIR2, LAMP1, LAMP3, LAP3, LAT, LCK, LEF1, LGALS1, LGALS3, LGALS9, LIF, LIPA, LRRC32, LTA, LTB, MCM4, MMP12, MYC, MYO18A, MZB1, NAMPT, NCOR2, NCR3, NIBAN3, NINJ2, NKG7, NT5E, OAS1, PCNA, PDIA4, PDIA6, PIK3IP1, PRF1, PTPRC, PTTG2, PYCR1, QPCT, RGS1, RORC, RPN2, RUNX3, S100A10, SELL, SELPLG, SEMA7A, SLAMF1, SPOCK2, STAT1, STAT3, STAT4, STAT5A, STAT6, TBX21, TCF7, TGFB1, TGFBI, THBS1, TIGIT, TLR2, TNF, TNFRSF18, TNFRSF1B, TNFRSF25, TNFRSF4, TNFRSF8, TNFRSF9, TNFSF10, TNFSF13, TNFSF13B, TNFSF14, TNFSF8, TRIB2, TSPAN32, TXK, TYMS, VEGFA, VPS28, VSIG4, VSIR, XBP1, ZAP70, ZBED2

Column: 41590_2025_2323_MOESM15_ESM.xlsx-ED_Fig5F-Gene
Genes (226): ADA, ADGRE1, AIM2, ANXA5, APOBEC3G, ARL4C, ATF6B, B3GAT1, BACH2, BCL2, BCL2A1, BCL6, BIN2, BIRC3, BLK, BTG1, CASP3, CASP5, CCL17, CCL20, CCL4, CCL5, CCND2, CCR1, CCR2, CCR4, CCR5, CCR7, CCR8, CD14, CD200, CD244, CD247, CD27, CD274, CD28, CD300A, CD33, CD37, CD3D, CD3E, CD3G, CD4, CD40, CD40LG, CD44, CD48, CD5, CD52, CD6, CD63, CD69, CD7, CD70, CD72, CD74, CD79B, CD80, CD9, CHI3L2, CLEC10A, CNOT2, CSF2, CST7, CTLA4, CTSD, CTSW, CX3CR1, CXCL10, CXCL3, CXCL9, CXCR3, CXCR4, CXCR5, CXCR6, DOCK8, DPP4, DUSP1, DUSP2, DUSP4, EGR1, EGR3, ENTPD1, EPX, F5, FAS, FOSB, FOSL1, FOXP3, FYN, GAPDH, GATA3, GIMAP5, GNAI2, GNLY, GZMA, GZMB, GZMH, HAVCR2, HMGB2, ICAM1, ICOS, IER3, IFITM2, IFITM3, IFNG, IGBP1, IKZF1, IKZF2, IL12RB1, IL12RB2, IL15, IL15RA, IL18, IL18R1, IL18RAP, IL1B, IL1R2, IL1RN, IL2, IL22, IL23R, IL2RA, IL2RB, IL3, IL32, IL33R, IL3RA, IL4R, IL6, IL6R, IRF4, IRF8, ITGAX, ITGB2, ITGB7, ITK, JUN, JUNB, KDELR1, KIR2DL1, KLRB1, LAG3, LAIR2, LAMP1, LAMP3, LAP3, LAT, LCK, LEF1, LGALS1, LGALS3, LGALS9, LIF, LIPA, LRRC32, LTA, LTB, MCM4, MMP12, MYC, MYO18A, MZB1, NAMPT, NCOR2, NCR3, NIBAN3, NINJ2, NKG7, NT5E, OAS1, PCNA, PDIA4, PDIA6, PIK3IP1, PRF1, PTPRC, PTTG2, PYCR1, QPCT, RGS1, RORC, RPN2, RUNX3, S100A10, SELL, SELPLG, SEMA7A, SLAMF1, SPOCK2, STAT1, STAT3, STAT4, STAT5A, STAT6, TBX21, TCF7, TGFB1, TGFBI, THBS1, TIGIT, TLR2, TNF, TNFRSF18, TNFRSF1B, TNFRSF25, TNFRSF4, TNFRSF8, TNFRSF9, TNFSF10, TNFSF13, TNFSF13B, TNFSF14, TNFSF8, TRIB2, TSPAN32, TXK, TYMS, VEGFA, VPS28, VSIG4, VSIR, XBP1, ZAP70, ZBED2, ZNF683

Column: 41590_2025_2323_MOESM16_ESM.xlsx-ED_Fig6A-gene
Genes (263): ADA, ADGRE1, AIM2, ANXA5, APOBEC3G, ARL4C, ATF6B, B3GAT1, BACH2, BAX, BCL11B, BCL2, BCL2A1, BCL6, BIN2, BIRC3, BLK, BTG1, BTLA, CASP3, CASP5, CBLB, CCL20, CCL3, CCL4, CCL5, CCNB1, CCND2, CCR1, CCR2, CCR4, CCR5, CCR7, CCR8, CD14, CD1C, CD200, CD247, CD27, CD274, CD28, CD300A, CD33, CD37, CD38, CD3D, CD3E, CD3G, CD4, CD40, CD40LG, CD44, CD48, CD5, CD52, CD6, CD63, CD69, CD7, CD70, CD72, CD74, CD79B, CD80, CD9, CHI3L2, CLEC2D, CNOT2, CSF2, CST7, CTLA4, CTSD, CTSW, CX3CR1, CXCL10, CXCL16, CXCL5, CXCL9, CXCR3, CXCR4, CXCR6, DOCK8, DPP4, DUSP1, DUSP2, DUSP4, EGR1, EGR3, ENTPD1, F5, FAS, FASLG, FBXO22, FCER1G, FCGR3A, FOSB, FOSL1, FOXO1, FOXO3, FOXP1, FOXP3, FTH1, FUT4, FYB1, FYN, GAB2, GAPDH, GATA3, GIMAP2, GIMAP5, GNAI2, GNLY, GZMA, GZMB, GZMH, GZMK, HAVCR2, HMGB2, ICAM1, ICOS, IER3, IFITM2, IFITM3, IFNG, IFNGR1, IGBP1, IKZF1, IKZF2, IL12RB1, IL12RB2, IL13, IL15, IL15RA, IL18, IL18R1, IL18RAP, IL1R2, IL1RN, IL2, IL21, IL22, IL23R, IL2RA, IL2RB, IL3, IL32, IL3RA, IL4, IL4R, IL5, IL6R, IL7R, IRF4, IRF8, ITGA4, ITGAE, ITGAM, ITGB2, ITGB7, ITK, JUN, JUNB, KDELR1, KIR2DL1, KLRB1, KLRC3, KLRG1, KLRK1, LAG3, LAIR2, LAMP1, LAMP3, LAP3, LAT, LAT2, LCK, LEF1, LGALS1, LGALS3, LGALS9, LIF, LIPA, LRRC32, LTA, LTB, MCM2, MCM4, MYC, MYO18A, MZB1, NAMPT, NCOR2, NCR3, NIBAN3, NINJ2, NKG7, NT5E, OAS1, PCNA, PDCD1, PDIA4, PDIA6, PIK3AP1, PIK3IP1, POU2AF1, PRF1, PSEN1, PTPRC, PTTG2, PYCR1, QPCT, RGS1, RIPOR2, RORA, RORC, RPN2, RUNX3, S100A10, S100A9, SELL, SELPLG, SLAMF1, SPOCK2, STAT1, STAT3, STAT4, STAT5A, STAT6, TBX21, TCF7, TGFB1, TGFBI, TIGIT, TK1, TLR2, TLR9, TMEM97, TNF, TNFRSF1B, TNFRSF25, TNFRSF4, TNFRSF8, TNFRSF9, TNFSF10, TNFSF13, TNFSF13B, TNFSF14, TNFSF8, TRAT1, TRIB2, TSPAN32, TXK, TYMS, UBE2C, VEGFA, VPS28, VSIR, XBP1, XCL1, ZAP70, ZBED2, ZBTB16, ZNF683

Column: 41590_2025_2323_MOESM16_ESM.xlsx-ED_Fig6C-gene
Genes (299): ADA, ADGRE1, AIM2, ANXA5, APOBEC3G, ARL4C, ATF6B, B3GAT1, BACH2, BAX, BCL11B, BCL2, BCL2A1, BCL6, BIN2, BIRC3, BLK, BTG1, BTLA, CASP3, CASP5, CBLB, CCL1, CCL2, CCL20, CCL3, CCL4, CCL5, CCNB1, CCND2, CCR1, CCR10, CCR2, CCR3, CCR4, CCR5, CCR7, CCR8, CD14, CD1C, CD200, CD22, CD24, CD247, CD27, CD274, CD28, CD300A, CD33, CD37, CD38, CD3D, CD3E, CD3G, CD4, CD40, CD40LG, CD44, CD48, CD5, CD52, CD6, CD63, CD69, CD7, CD70, CD72, CD74, CD79A, CD79B, CD80, CD86, CD8A, CD9, CHI3L2, CLEC2D, CNOT2, CSF2, CST7, CTLA4, CTSD, CTSW, CX3CR1, CXCL10, CXCL11, CXCL16, CXCL2, CXCL3, CXCL5, CXCL9, CXCR3, CXCR4, CXCR5, CXCR6, DOCK8, DPP4, DUSP1, DUSP2, DUSP4, EBF1, EGR1, EGR3, ENTPD1, F5, FAS, FASLG, FBXO22, FCER1G, FCGR3A, FN1, FOSB, FOSL1, FOXO1, FOXO3, FOXP1, FOXP3, FTH1, FUT4, FYB1, FYN, GAB2, GAPDH, GATA3, GIMAP2, GIMAP5, GNAI2, GNLY, GZMA, GZMB, GZMH, GZMK, HAVCR2, HMGB2, ICAM1, ICOS, IER3, IER5, IFITM2, IFITM3, IFNG, IFNGR1, IGBP1, IKZF1, IKZF2, IL12A, IL12RB1, IL12RB2, IL13, IL15, IL15RA, IL17F, IL18, IL18R1, IL18RAP, IL1R2, IL1RN, IL2, IL21, IL22, IL23R, IL26, IL2RA, IL2RB, IL3, IL32, IL33R, IL3RA, IL4, IL4R, IL5, IL6, IL6R, IL7R, IRF4, IRF8, ITGA4, ITGAE, ITGAM, ITGB2, ITGB7, ITK, JUN, JUNB, KDELR1, KIR2DL1, KLRB1, KLRC3, KLRF1, KLRG1, KLRK1, LAG3, LAIR2, LAMP1, LAMP3, LAP3, LAT, LAT2, LCK, LEF1, LGALS1, LGALS3, LGALS9, LIF, LIPA, LRRC32, LTA, LTB, LYN, MCM2, MCM4, MMP9, MYC, MYO18A, MZB1, NAMPT, NCOR2, NCR3, NIBAN3, NINJ2, NKG7, NT5E, OAS1, PASK, PCNA, PDCD1, PDIA4, PDIA6, PIK3AP1, PIK3IP1, PMCH, POU2AF1, PRF1, PSEN1, PTPRC, PTTG2, PYCR1, QPCT, RGS1, RIPOR2, RORA, RORC, RPN2, RUNX3, S100A10, S100A9, SELL, SELPLG, SEMA7A, SLAMF1, SLC25A37, SPOCK2, STAT1, STAT3, STAT4, STAT5A, STAT6, TBX21, TCF7, TCL1A, TGFB1, TGFB3, TGFBI, TIGIT, TK1, TLR2, TLR7, TLR9, TMEM97, TNF, TNFRSF18, TNFRSF1B, TNFRSF25, TNFRSF4, TNFRSF8, TNFRSF9, TNFSF10, TNFSF13, TNFSF13B, TNFSF14, TNFSF8, TOP2A, TRAT1, TRIB2, TSPAN32, TXK, TYMS, UBE2C, VEGFA, VPREB3, VPS28, VSIG4, VSIR, XBP1, XCL1, YBX3, ZAP70, ZBED2, ZBTB16, ZNF683

Column: 41590_2025_2323_MOESM17_ESM.xlsx-ED_Fig7A-Gene
Genes (144): ADGRE1, AIM2, ANXA5, APOBEC3G, ARL4C, ATF6B, BCL2, BIN2, BTG1, CASP5, CCL5, CCND2, CCR2, CCR5, CD300A, CD37, CD3D, CD3E, CD3G, CD4, CD40LG, CD44, CD48, CD5, CD52, CD6, CD63, CD69, CD70, CD74, CD79B, CD9, CSF2, CST7, CTLA4, CTSW, CX3CR1, CXCL10, CXCR3, CXCR4, CXCR6, DOCK8, DPP4, DUSP1, DUSP2, DUSP4, EGR1, EGR3, F5, FASLG, FCER1G, FCGR3A, FOSB, FOXP3, FYN, GAB2, GAPDH, GATA3, GIMAP2, GNAI2, GNLY, GZMA, GZMB, HAVCR2, ICAM1, ICOS, IFITM2, IFITM3, IFNG, IGBP1, IKZF1, IL13, IL15RA, IL18RAP, IL23R, IL2RA, IL2RB, IL3, IL32, IL3RA, IL4, IL4R, IL6R, IRF4, IRF8, ITGAX, ITGB2, ITGB7, ITK, JUN, KDELR1, KIR2DL1, KLRF1, LAG3, LAMP1, LAMP3, LAP3, LAT, LAT2, LCK, LGALS1, LGALS3, LGALS9, LIF, LRRC32, LTA, LTB, LY86, MYC, MZB1, NCOR2, NIBAN3, NKG7, OAS1, PDIA4, PDIA6, PRF1, PTGDR2, PTPRC, RGS1, RPN2, RUNX3, S100A10, S100A9, SELPLG, SLAMF1, SPOCK2, STAT1, STAT3, STAT4, STAT5A, TBX21, TGFBI, TNFRSF1B, TNFRSF4, TNFSF10, TNFSF13B, TNFSF8, TSPAN32, VEGFA, VPS28, VSIR, XBP1, ZBTB16

Column: 41590_2025_2323_MOESM17_ESM.xlsx-ED_Fig7B-Gene
Genes (153): ANXA5, APOBEC3G, ARL4C, ATF6B, BCL11B, BIN2, BTG1, CASP5, CCL20, CCL5, CCND2, CCR1, CCR2, CCR5, CCR8, CD300A, CD33, CD37, CD3D, CD3E, CD3G, CD4, CD40LG, CD44, CD48, CD5, CD52, CD6, CD63, CD69, CD70, CD74, CD9, CSF2, CST7, CTLA4, CTSW, CX3CR1, CXCL10, CXCL2, CXCR3, CXCR4, CXCR6, DOCK8, DPP4, DUSP1, DUSP2, DUSP4, EGR1, EGR3, F5, FASLG, FCER1G, FOSB, FOXP3, FYN, GAB2, GAPDH, GATA3, GIMAP2, GNAI2, GNLY, GZMA, GZMB, GZMK, HAVCR2, HMGB2, ICAM1, ICOS, IFITM2, IFITM3, IFNG, IGBP1, IKZF1, IL12RB2, IL15RA, IL18, IL22, IL23R, IL2RA, IL2RB, IL3, IL32, IL3RA, IL4R, IL6R, IRF4, IRF8, ITGAX, ITGB2, ITGB7, ITK, JUN, KDELR1, KIR2DL1, KLRB1, KLRF1, LAMP1, LAMP3, LAP3, LAT, LAT2, LCK, LGALS1, LGALS9, LIF, LRRC32, LTA, LTB, LY86, MYC, MZB1, NCOR2, NIBAN3, NKG7, NT5E, OAS1, PCNA, PDIA4, PDIA6, POU2AF1, PRF1, PTGDR2, PTPRC, PYCR1, RGS1, RPN2, RUNX3, S100A10, S100A9, SELL, SELPLG, SLAMF1, SPOCK2, STAT1, STAT3, STAT4, STAT5A, TBX21, TGFBI, TNFRSF1B, TNFRSF4, TNFRSF8, TNFSF10, TNFSF13B, TNFSF8, TSPAN32, UBE2C, VEGFA, VPS28, VSIR, XBP1, ZNF683

Column: 41590_2025_2323_MOESM17_ESM.xlsx-ED_Fig7C-gene; 41590_2025_2323_MOESM17_ESM.xlsx-ED_Fig7D-gene
Genes (392): ADA, ADGRE1, ADGRG3, AIM2, ALAS2, ANXA5, AOC3, APOBEC3G, APOE, AQP9, ARG1, ARL4C, ATF6B, AURKB, AZU1, B3GAT1, BACH2, BAX, BCL11B, BCL2, BCL2A1, BCL6, BIN2, BIRC3, BLK, BLNK, BTG1, BTLA, CASP3, CASP5, CBLB, CCL1, CCL17, CCL19, CCL2, CCL20, CCL22, CCL3, CCL4, CCL5, CCNB1, CCND2, CCR1, CCR10, CCR2, CCR3, CCR4, CCR5, CCR7, CCR8, CCR9, CD14, CD160, CD163, CD1A, CD1B, CD1C, CD200, CD22, CD24, CD244, CD247, CD27, CD274, CD28, CD300A, CD33, CD36, CD37, CD38, CD3D, CD3E, CD3G, CD4, CD40, CD40LG, CD44, CD48, CD5, CD52, CD6, CD63, CD69, CD7, CD70, CD72, CD74, CD79A, CD79B, CD80, CD86, CD8A, CD8B, CD9, CHI3L1, CHI3L2, CLC, CLEC10A, CLEC2D, CLEC4D, CLEC4E, CMKLR1, CMTM2, CNOT2, CNTNAP3, CR2, CSF2, CSF3, CST7, CTLA4, CTSD, CTSW, CX3CR1, CXCL1, CXCL10, CXCL11, CXCL12, CXCL13, CXCL16, CXCL2, CXCL3, CXCL5, CXCL8, CXCL9, CXCR1, CXCR2, CXCR3, CXCR4, CXCR5, CXCR6, DEFA3, DOCK8, DPP4, DUSP1, DUSP2, DUSP4, EBF1, EGR1, EGR3, ELANE, ENTPD1, EOMES, EPX, F13A1, F5, FAS, FASLG, FBXO22, FCER1A, FCER1G, FCER2, FCGR3A, FCN1, FLT3, FN1, FOSB, FOSL1, FOXO1, FOXO3, FOXP1, FOXP3, FTH1, FUT4, FYB1, FYN, GAB2, GAPDH, GATA3, GIMAP2, GIMAP5, GNAI2, GNLY, GPR15, GZMA, GZMB, GZMH, GZMK, HAVCR2, HMGB2, HMMR, HPGDS, ICAM1, ICOS, IER3, IER5, IFITM2, IFITM3, IFNA1, IFNG, IFNGR1, IGBP1, IKZF1, IKZF2, IL12A, IL12B, IL12RB1, IL12RB2, IL13, IL15, IL15RA, IL17A, IL17F, IL18, IL18R1, IL18RAP, IL1B, IL1R2, IL1RN, IL2, IL21, IL22, IL23R, IL26, IL2RA, IL2RB, IL3, IL31, IL32, IL33R, IL3RA, IL4, IL4R, IL5, IL6, IL6R, IL7R, IL9, IL9R, IRF4, IRF8, ITGA2, ITGA4, ITGAE, ITGAM, ITGAX, ITGB2, ITGB7, ITK, JCHAIN, JUN, JUNB, KCNE3, KDELR1, KIR2DL1, KIT, KLRB1, KLRC1, KLRC3, KLRC4, KLRF1, KLRG1, KLRK1, LAG3, LAIR2, LAMP1, LAMP3, LAP3, LAT, LAT2, LCK, LEF1, LGALS1, LGALS3, LGALS9, LIF, LILRB4, LIPA, LRRC32, LTA, LTB, LY86, LYN, MCM2, MCM4, MGST1, MITF, MKI67, MME, MMP12, MMP9, MS4A1, MYC, MYO18A, MZB1, NAMPT, NCAM1, NCOR2, NCR3, NIBAN3, NINJ2, NKG7, NRP1, NT5E, OAS1, PASK, PAX5, PCLAF, PCNA, PDCD1, PDIA4, PDIA6, PECAM1, PI3, PIK3AP1, PIK3IP1, PMCH, POU2AF1, PRF1, PSEN1, PTGDR2, PTPRC, PTTG2, PYCR1, QPCT, RGS1, RIPOR2, RNASE2, RNASE6, RORA, RORC, RPN2, RUNX3, S100A10, S100A12, S100A9, SELL, SELPLG, SEMA7A, SERPINE1, SLAMF1, SLC25A37, SLC7A7, SNCA, SPOCK2, SPP1, STAT1, STAT3, STAT4, STAT5A, STAT6, TBX21, TCF4, TCF7, TCL1A, TGFB1, TGFB3, TGFBI, THBS1, TIGIT, TK1, TLR2, TLR7, TLR8, TLR9, TMEM97, TNF, TNFRSF13C, TNFRSF17, TNFRSF18, TNFRSF1B, TNFRSF25, TNFRSF4, TNFRSF8, TNFRSF9, TNFSF10, TNFSF13, TNFSF13B, TNFSF14, TNFSF8, TOP2A, TPSAB1, TRAT1, TREM1, TRIB2, TSPAN32, TXK, TYMS, UBE2C, VEGFA, VMO1, VNN2, VPREB3, VPS28, VSIG4, VSIR, XBP1, XCL1, YBX3, ZAP70, ZBED2, ZBTB16, ZNF683

Column: 41590_2025_2323_MOESM17_ESM.xlsx-ED_Fig7C-delabel
Genes (52): CASP3, CCL5, CCR5, CCR7, CD27, CD37, CD70, CD8A, CSF2, CST7, CTLA4, CTSW, CXCR3, DUSP2, DUSP4, EGR3, FASLG, FOXP3, GNLY, GZMA, GZMB, HAVCR2, HPGDS, ICOS, IER3, IL12RB1, IL12RB2, IL13, IL15, IL15RA, IL4, IL5, IRF4, IRF8, ITGAE, LAG3, LAMP3, LGALS1, LGALS3, LIF, LRRC32, MCM4, NKG7, NRP1, PCNA, PRF1, RORC, STAT1, STAT6, TBX21, TNFSF13B, TXK

Column: 41590_2025_2323_MOESM17_ESM.xlsx-ED_Fig7D-delabel
Genes (33): CCL20, CCL4, CCL5, CCR7, CD9, CST7, CTSW, CXCR3, CXCR6, DUSP2, EGR3, F5, FOXP3, GAB2, GNLY, GZMA, GZMB, GZMH, IL9R, IRF8, LAMP3, LAT2, LRRC32, MCM4, NKG7, NT5E, PRF1, RNASE6, STAT6, TBX21, TGFBI, TNFSF13B, TYMS
